Paper: PMC9100048
Source: Rummagene, which extracts columns of genes from supplementary tables. Genes are given as human symbols even where the study used another organism, and not in the table's order.

Column: cancers-14-02115.nxml--Animal_Model
Caption: in PC tumorigenesis and progression and highlighted the involved molecular mechanisms (Table 2 and **Table 3**)  Overview of mechanisms and animal studies of tumor-suppressive lncRNAs in pancreatic cancerHNF1AALKBH5MycFOXO1SOX2FOXA2
Genes (9): BNIP3, CDK6, DUSP1, FOXO3, HNF1A, MUC6, PIP4K2B, PTEN, SOCS3

Column: cancers-14-02115.nxml--Reference_PMID
Genes (5): ALKBH5, FOXA2, FOXO1, HNF1A, SOX2
